Paper: PMC9164630
Source: Rummagene, which extracts columns of genes from supplementary tables. Genes are given as human symbols even where the study used another organism, and not in the table's order.

Column: rbac018_supplementary_data.docx-0-Supplementary_Table_1_Identification_of_adsorbed_serum_proteins_on_SPIO_50_surface
Caption: nanoparticles were detected by dynamic light scattering (Fig. 1B) and remained stable in water (**Supplementary Fig. S1A**)  Click here for additional data file
Genes (53): A2M ACTB AFP AHSG ALB ALPK1 APOA1 APOB APOE ARHGEF11 C3 C4A C4BPA C5 C7 C9 CFB CFH COL1A1 CPS1 ECM1 ENAH F13A1 F13B F5 FGA FGG GC GSN ITIH3 ITIH4 KNG1 KRT1 KRT10 KRT17 KRT2 KRT24 KRT5 KRT6A KRT79 MINDY4 MYH9 PLG SCN2A SERPINA1 SERPINA5 SERPINC1 SERPIND1 SERPINF2 TF THBS1 TLN1 VTN

Column: rbac018_supplementary_data.docx-1-Supplementary_Table_2_Identification_of_adsorbed_serum_proteins_on_SPIO_50_-C_surface
Caption: nanoparticles were detected by dynamic light scattering (Fig. 1B) and remained stable in water (**Supplementary Fig. S1A**)  Click here for additional data file
Genes (65): A2M ACTB ACTC1 ADIPOQ AFP AHCY AHSG ALB APOA1 APOB APOE ATP5F1A C1QB C3 C5 C8A C8B C8G C9 CDK5RAP1 CFB CFH COL1A1 COL6A3 COMP CPS1 ECM1 ENAH F13A1 F2 FBLN1 FGA FGG FLNA FN1 GAPDH GFM2 GSN HEATR5B ITIH1 ITIH2 ITIH3 KRT1 KRT10 KRT14 KRT2 KRT7 KRT79 NDUFV1 PGLYRP1 PLG POSTN SCN2A SERPINA1 SERPINA5 SERPINC1 SERPIND1 SERPINF2 SERPING1 THBS1 THBS4 TLN1 TTC21B TUBB1 VTN
